Source: Rummagene, which extracts columns of genes from supplementary tables. Genes are given as human symbols even where the study used another organism, and not in the table's order.

Genes (12): RB1, TTN, CDH23, TG, AKAP9, NEB, RP1L1, PCDHB10, MUC17, MUC16, TP53, BRCA2
Column: Table1.xlsx-Table_S3-Table_S3_Summary_of_the_roles_of_the_genes_that_generated_high_number_of_neoantigens

Paper: PMC11668681
